Gene lists read by software from the paper's tables and supplementary files (Rummagene). Names were converted to human gene symbols, whatever the organism studied; row order is not kept.

Genes (5): PTK2 GAPDH FOXO1 GRB2 FOXO3
Column: 41419_2019_Article_2180.nxml--Gene
Caption: China. The sequence of primers used in the present study is shown in Table **1**  The sequences of primers in this studyGAPDHhas_circ_0002483PTK2GRB2FOXO1FOXO3miR-182-5pU6

Paper: PMC6915566
